Gene lists read by software from the paper's tables and supplementary files (Rummagene). Names were converted to human gene symbols, whatever the organism studied; row order is not kept.

Genes (1401): AAR2, AARS1, ABCB6, ABCB8, ABCF3, ABI1, ABL1, ACAA1, ACAD8, ACAP3, ACD, ACKR1, ACSBG1, ACSF2, ACTA2, ACTB, ACTG2, ACTN1, ACTN4, ACTR1A, ACTR2, ACTR3, ACTR5, ACVR1, ACVR1B, ADAM9, ADD1, ADGRE5, ADIPOR1, ADPGK, ADPRS, ADRM1, AHCY, AHNAK, AHR, AIP, AKIRIN1, AKT1, AKT1S1, AKT2, ALG1, ALG3, ALS2, AMBRA1, ANAPC16, ANAPC5, ANG, ANGPTL6, ANK2, ANKRD13A, ANKRD13D, ANKRD52, ANKS1A, ANO6, ANP32E, ANTXR1, ANXA7, AOPEP, AP1M1, AP2B1, AP2M1, AP5Z1, APH1A, APLP2, APMAP, AQR, ARF3, ARF6, ARFGAP2, ARGLU1, ARHGAP1, ARHGAP10, ARHGAP23, ARHGDIA, ARHGEF17, ARID1A, ARL2, ARL6IP1, ARL6IP5, ARPC1B, ARPC5L, ARPP19, ARRDC3, ASH1L, ASXL2, ATAD3A, ATF2, ATG2A, ATG4D, ATG9A, ATMIN, ATN1, ATP13A1, ATP1A1, ATP2B4, ATP5F1A, ATP5MJ, ATP5PO, ATP6V0A1, ATP6V1E1, ATP6V1H, ATP8B2, ATRAID, ATXN1, ATXN2L, AUP1, AURKAIP1, AUTS2, AVPI1, B2M, B4GALT2, B4GALT3, BABAM1, BACE1, BAD, BAG3, BAHD1, BAP1, BAZ2A, BCAM, BCAS2, BCKDK, BCL2L2, BCL9L, BHLHE41, BIRC2, BLMH, BLVRB, BNIP3L, BOD1, BOLA1, BOP1, BPTF, BRF1, BRMS1, BSDC1, BSG, BTF3, BTG1, BUB3, BUD23, C11orf58, C1QA, C1R, C1S, C1orf198, C5orf24, CAB39, CABIN1, CACHD1, CACUL1, CALCOCO1, CALD1, CALM1, CALM3, CALU, CAMK2G, CAMLG, CANX, CAP1, CAP2, CAPN1, CAPN2, CAPNS1, CAV1, CAVIN1, CBFB, CBX6, CBX7, CCAR1, CCAR2, CCDC107, CCDC152, CCDC71, CCN1, CCNG2, CCNI, CCNL2, CCT2, CCT3, CCT6A, CCT7, CD164, CD248, CD34, CD74, CDC37, CDC42BPB, CDC42EP1, CDC50A, CDK2, CDKN1B, CDKN2C, CDR2L, CDV3, CEBPB, CELF1, CENPB, CENPT, CERS2, CERS5, CFAP20, CFAP36, CHD2, CHD4, CHD6, CHMP1B, CHMP4B, CHPF, CHST12, CHTOP, CIAO1, CIAPIN1, CIC, CIRBP, CIZ1, CKB, CLASRP, CLIC4, CLK1, CLPP, CLPTM1L, CLSTN1, CLTA, CLTB, CNBP, CNN1, CNN3, CNOT1, CNOT12, CNOT8, CNPPD1, CNPY3, COA4, COBLL1, COG7, COL1A2, COL3A1, COMMD1, COMMD6, COPA, COPE, COPG1, COPS5, COPS7A, COPS8, CORO1C, COX6B1, COX6C, COX7A2L, CPE, CPNE2, CRAT, CREB3L2, CREBZF, CRIP1, CRIP2, CRK, CRTC3, CRYAB, CRYZL1, CSDE1, CSK, CSNK1D, CSNK1E, CSNK1G2, CSNK2A1, CSPG4, CSRNP2, CSRP1, CSTF2T, CSTPP1, CTCF, CTDP1, CTDSP1, CTH, CTNNA1, CTNNB1, CTNND1, CTSD, CTSL, CUEDC1, CUEDC2, CX3CL1, CXXC5, CYB561A3, CYB5R3, CYBC1, CYC1, CYCS, CYTH2, DAB2IP, DACT3, DAD1, DAZAP1, DAZAP2, DBNDD2, DCAF11, DCAF8, DCK, DCN, DCTN1, DDIT4, DDOST, DDX17, DDX24, DDX39A, DDX47, DDX49, DDX5, DDX54, DDX56, DEGS1, DEK, DENND4A, DENR, DERL1, DESI1, DGAT1, DHRS3, DHX29, DHX8, DIS3L2, DIXDC1, DLGAP4, DLST, DMTF1, DMXL1, DNAJB12, DNAJB2, DNAJB6, DNAJC10, DNM2, DPM2, DPP9, DST, DSTN, DTD1, DTNA, DUS1L, DUSP23, DUSP3, DUSP7, DUSP8, DVL1, DYNC1H1, DYNLL1, DYRK1A, E4F1, EAPP, EBNA1BP2, ECD, ECE1, ECH1, ECHS1, EDIL3, EEF1D, EEF2, EFEMP2, EFHD1, EFHD2, EFS, EGFL7, EGLN2, EGR1, EHD2, EI24, EIF1B, EIF3D, EIF3G, EIF4G1, EIF4G2, EIF4G3, EIF5A, EIF5B, ELAVL1, ELN, ELOF1, ELOVL5, ELP3, EMC4, EMILIN1, ENOPH1, ENY2, EP400, EPAS1, EPN1, EPS8, ERBB2, ERF, ERGIC1, ERGIC3, ERP29, ESAM, ESYT1, ETF1, ETNK2, EXOSC7, EZH1, FAM117A, FAM120AOS, FAM131A, FAM149B1, FAM168B, FAM32A, FAM89B, FAM8A1, FARSB, FASTK, FBH1, FBN1, FBXL6, FBXL7, FBXO8, FBXW4, FCHSD2, FEM1B, FEM1C, FERMT2, FHL5, FKBP10, FKBP5, FKBP8, FLII, FLOT2, FMC1, FN1, FOS, FOSB, FOSL2, FOXC1, FOXJ2, FOXS1, FSCN1, FSTL1, FSTL3, FURIN, FUS, FZR1, GALNT1, GALNT11, GAPDH, GATAD1, GATAD2A, GBF1, GGA1, GGA3, GGT7, GID4, GIGYF1, GIPC1, GLI4, GLIS2, GLOD4, GLRX5, GLT8D1, GLUD1, GMPPA, GMPR2, GNAI2, GNB1, GNB2, GNE, GNG12, GNG5, GNRH1, GOLGA5, GOLIM4, GORASP1, GORASP2, GPAA1, GPAT4, GPATCH8, GPI, GPS1, GPX4, GRINA, GRK2, GRK6, GRPEL1, GRSF1, GRWD1, GSTO1, GSTP1, GTF2A2, GTF3A, GTPBP2, GUK1, GYPC, H2AC6, H2AJ, H3-3B, HADHA, HAX1, HBP1, HCFC1R1, HCFC2, HDAC3, HDGF, HDGFL2, HDLBP, HEBP1, HECTD1, HEY2, HEYL, HGH1, HGS, HGSNAT, HIKESHI, HINT1, HIP1R, HIPK1, HK1, HMG20B, HMGN3, HNRNPA0, HNRNPA2B1, HNRNPA3, HNRNPC, HNRNPDL, HNRNPF, HNRNPH3, HNRNPK, HNRNPL, HNRNPM, HNRNPUL1, HP1BP3, HSP90AA1, HSP90AB1, HSP90B1, HSPA5, HSPA8, HSPA9, HSPB1, HSPB6, HSPBP1, HSPD1, HTRA1, HYOU1, HYPK, IARS1, IARS2, ID3, IDH3B, IER5, IFFO1, IFI35, IFIT1, IFNGR2, IFRD2, IFT81, IGFBP7, IL6ST, ILF3, ILK, ILRUN, IMMT, IMP3, IMP4, INAFM1, INAFM2, INPP5A, INPPL1, INTS3, IP6K1, IPO5, IPO7, IQSEC1, IRAG1, IRF2BP2, IST1, ITFG1, ITGA3, ITGA5, ITGB1, ITPRID2, JAK1, JMJD8, JOSD1, JUN, JUNB, KANSL3, KARS1, KAT2A, KAT2B, KAT6A, KATNBL1, KCNA5, KCTD13, KDELR1, KDR, KHSRP, KIAA0319L, KIDINS220, KIF1C, KIF5B, KLC1, KLF6, KLF9, KLHDC3, KLHL21, KMT2A, KMT2D, KMT5A, KPNA3, KTN1, KXD1, LAMB2, LAMP1, LAMTOR2, LAMTOR4, LAMTOR5, LANCL1, LAPTM4A, LASP1, LENG1, LENG8, LEPROT, LGALS1, LGALS3BP, LITAF, LMAN2, LMNA, LMO4, LOX, LPP, LRIG3, LRP10, LRP5, LRRC17, LRRC41, LRRC47, LRRC59, LRRC8A, LRRFIP1, LTAP1, LTBP1, LTBP3, LUC7L2, LZTR1, LZTS2, MACROD1, MACROH2A1, MAF1, MAN2A2, MAP1LC3A, MAP2K1, MAP2K2, MAP2K7, MAP3K3, MAP4, MAP7D1, MAPK14, MAPK3, MAPKAPK2, MAPRE1, MARCHF6, MARF1, MARK2, MAST4, MAT2B, MAZ, MBD2, MBD3, MBD6, MBNL1, MBNL2, MCAM, MCL1, MCM5, MCM7, MCUR1, MDH2, MEA1, MED11, MED13L, MED25, MEPCE, MESD, METAP1D, MFF, MFN2, MFSD1, MGAT1, MGAT4B, MINDY1, MLF2, MLH1, MLLT1, MMADHC, MMP14, MMP2, MOAP1, MOB4, MPC1, MPC2, MPG, MPI, MPZL1, MRC2, MRFAP1, MRFAP1L1, MRPL12, MRPL22, MRPL40, MRPL52, MRPL58, MRPL9, MRPS11, MRPS2, MRPS24, MRPS33, MRPS35, MSRB2, MSRB3, MTA1, MTCH1, MTCH2, MTCL2, MTDH, MTFR1L, MTHFD2, MTMR12, MTSS2, MVP, MXI1, MYC, MYH11, MYH9, MYL12B, MYL6, MYLK, MYO1D, NAA20, NAA38, NAA50, NACA, NACC2, NANS, NAPA, NARF, NARS1, NAT9, NBR1, NCBP3, NCDN, NCK1, NCKAP1, NCOA4, NCOA6, NCOR2, NDEL1, NDRG2, NDRG3, NDUFA7, NDUFAB1, NDUFB1, NDUFB10, NDUFB7, NDUFB9, NDUFC2, NDUFS2, NDUFS7, NDUFV1, NDUFV2, NECAP2, NEGR1, NELFA, NELFB, NENF, NFE2L1, NFIX, NFKB1, NFKBIA, NIBAN1, NISCH, NLGN2, NME3, NOB1, NOLC1, NOTCH2, NOTCH3, NPTN, NR1D1, NR1D2, NR2C2, NR4A1, NR4A2, NSFL1C, NSMCE3, NUBP2, NUCKS1, NUCLEOLIN, NUDC, NUDT22, NUDT3, NUMA1, NUMB, NUP188, NUP98, NXF1, NXPH3, OAT, ODC1, OGA, OPTN, ORMDL3, OSBP, OSBPL1A, OSBPL2, OSBPL9, OTUB1, OTUD7B, OXLD1, P3H1, P4HB, PABPN1, PACRGL, PACS1, PACS2, PAFAH1B1, PAK2, PALLD, PALMD, PAM, PAM16, PAN2, PARVA, PATL1, PATZ1, PBXIP1, PCBP1, PCBP2, PCGF5, PCMT1, PCNP, PDCD6, PDE6D, PDIA3, PDIA6, PDLIM7, PEA15, PEBP1, PELP1, PER1, PES1, PFKM, PFN1, PGF, PGM5, PHB1, PHC2, PHF5A, PHKB, PI4KA, PIBF1, PICALM, PIGT, PIH1D1, PINK1, PIP5K1C, PITPNB, PITPNM2, PKD1, PKD2, PKM, PKN1, PLCD1, PLCG1, PLEKHF1, PLPP1, PLSCR3, PLVAP, PLXNB1, PMP22, PMPCA, PMPCB, PMVK, PNN, PNRC1, POGZ, POLDIP2, POLR2C, POLR2H, POLR2K, POLR2L, POP4, POP7, PPAN, PPARD, PPCS, PPIA, PPIG, PPM1F, PPME1, PPP1CC, PPP1R10, PPP1R12A, PPP1R12B, PPP1R15B, PPP2CA, PPP2R1A, PPP2R5A, PPP2R5B, PPP3CB, PRDX3, PRDX5, PRKCH, PRKCSH, PRKDC, PRKG1, PRPF31, PRPF40B, PRPF6, PRPF8, PRRX1, PSEN1, PSMA4, PSMA6, PSMA7, PSMB1, PSMB3, PSMB4, PSMB6, PSMC2, PSMC4, PSMC5, PSMD2, PSMD3, PSMD4, PSMD8, PSMD9, PSME2, PSME3IP1, PSPC1, PTBP1, PTCD3, PTEN, PTGES2, PTGES3, PTK2, PTP4A1, PTP4A2, PTPRA, PUM1, PWP1, PYGO2, QARS1, RAB11A, RAB11B, RAB11FIP2, RAB11FIP3, RAB18, RAB1B, RAB2A, RAB34, RAB35, RAB3GAP1, RAB3GAP2, RAB5A, RAB5B, RAB5C, RAB7A, RABAC1, RABEPK, RABGAP1, RABL6, RAC1, RACK1, RAD21, RAD23A, RAD23B, RAD9A, RAE1, RAF1, RALBP1, RAMP2, RAPGEF1, RARG, RASGRP2, RASL12, RASSF3, RAVER1, RBM25, RBM34, RBM5, RBPJ, RCAN2, RCC1, RCN2, RCOR3, RDH11, RFC2, RFNG, RHBDD1, RHOA, RHOB, RHOJ, RHOT2, RILPL1, RIPK1, RIPOR1, RNF126, RNF13, RNF181, RNF187, RNF19A, RNF216, RNF220, RNF25, RNF4, RNF40, RNF44, RNH1, ROCK2, RPL13A, RPL15, RPL22, RPL27A, RPL30, RPL32, RPL37A, RPL5, RPL7A, RPN1, RPN2, RPS12, RPS15, RPS15A, RPS16, RPS17, RPS21, RPS25, RRAS, RRBP1, RREB1, RSRP1, RTCB, RTF2, RTN3, RUBCN, RUVBL2, RXRA, SAFB, SAFB2, SAMHD1, SAP30BP, SARAF, SARNP, SARS1, SART3, SBDS, SCAF1, SCAF8, SCAMP2, SCARF2, SCMH1, SCN1B, SCP2, SCRIB, SDC2, SDCBP, SDF4, SDHB, SEC13, SEC23A, SEC24C, SEC31A, SEC61A1, SEC62, SEL1L, SELENOF, SELENOP, SEPTIN11, SEPTIN4, SEPTIN8, SERINC1, SERINC3, SERPINB6, SERPING1, SERTAD1, SETD1B, SETD5, SETD7, SETMAR, SF1, SF3A1, SF3B1, SF3B2, SFSWAP, SGF29, SH2B1, SH2D3C, SH3BGRL3, SH3GL1, SHARPIN, SHC1, SHISA5, SHMT2, SIGMAR1, SIRT2, SIRT6, SIX5, SKI, SKIC8, SKP1, SLC12A4, SLC12A9, SLC25A1, SLC25A28, SLC27A4, SLC2A4RG, SLC35B2, SLC39A1, SLC39A9, SLC3A2, SLC44A2, SLC71A1, SLMAP, SLTM, SMARCA2, SMARCA4, SMARCD3, SMTN, SNAPC2, SND1, SNF8, SNRNP200, SNRNP70, SNRPA, SNW1, SNX3, SNX33, SNX7, SON, SORBS3, SORT1, SOX13, SOX17, SP3, SPART, SPCS1, SPEG, SPEN, SPHK2, SPIN1, SPNS1, SPOP, SPSB3, SPTAN1, SQOR, SQSTM1, SRCAP, SREBF1, SREBF2, SREK1, SRF, SRM, SRP14, SRP19, SRPRA, SRRM2, SRSF2, SRSF3, SRSF5, SRSF6, SSB, SSH1, SSH3, SSNA1, SSRP1, SSU72, ST13, ST6GALNAC6, STAM2, STARD4, STARD7, STAT2, STAT3, STAT5A, STAT5B, STAU1, STIMATE, STIP1, STK38L, STK40, STRN4, STT3B, STX16, STX5, STXBP3, SUN2, SUPT16H, SUPT20H, SUPT5H, SUPT6H, SYNCRIP, SYNPO, SYPL1, SZRD1, TAB1, TAB2, TADA3, TAF7, TAGLN, TAGLN2, TANK, TAOK2, TATDN1, TAX1BP3, TBC1D10A, TBC1D17, TCF7L2, TCOF1, TEF, TENT2, TENT5B, TERF2IP, TESK1, TGFB1I1, TGFBR2, TGOLN2, THAP4, THAP7, THRA, TIMM9, TIMP2, TINAGL1, TJAP1, TLN1, TM9SF4, TMBIM6, TMCO1, TMED10, TMED2, TMED4, TMED9, TMEM109, TMEM120A, TMEM127, TMEM131, TMEM14A, TMEM214, TMEM259, TMEM43, TMEM59, TMEM87A, TMSB10, TMUB2, TNFRSF12A, TNFRSF14, TNFRSF1A, TNFSF12, TNFSF13, TNIP1, TNIP2, TNKS, TNRC18, TNS1, TOB1, TOB2, TOLLIP, TOMM20, TOMM5, TOP2B, TOR1AIP1, TOR1AIP2, TPD52L2, TPM2, TPM3, TPP1, TPPP3, TPRG1L, TPT1, TRABD, TRADD, TRAF5, TRAF7, TRAPPC11, TREH, TRIM28, TRIM44, TRIM8, TRNAU1AP, TRPT1, TSC22D1, TSLIG2, TSLIG3B, TSLIG3C, TSSC4, TST, TTBK2, TTC17, TTC19, TUBA1B, TXLNA, TXN2, TXNIP, TXNRD1, TYROBP, U2AF2, UBA2, UBAC2, UBAP1, UBAP2L, UBE2E1, UBE2H, UBE2J2, UBE2L3, UBE2M, UBE2Z, UBE4A, UBE4B, UBQLN4, UBR4, UBTF, UFM1, ULK1, UPF1, UQCR10, UQCR11, UQCRC2, URI1, URM1, USB1, USF1, USP16, USP5, USP7, UTRN, UVRAG, VAMP3, VASN, VCL, VCP, VDAC2, VDAC3, VEZF1, VGLL4, VKORC1, VMP1, VPS13D, VPS25, VPS26C, VPS39, VPS4A, WASF2, WASL, WBP1, WBP2, WDR1, WDR77, WDR83OS, WDTC1, WEE1, WIPI2, WIZ, WNK2, WWTR1, XPA, XPO6, XRCC5, XRCC6, YAP1, YIF1A, YIPF3, YLPM1, YWHAB, YWHAE, YWHAG, YWHAH, YWHAZ, YY1, YY1AP1, ZACN, ZBED5, ZBTB4, ZBTB7A, ZFAND3, ZFC3H1, ZFHX3, ZFP36, ZFP91, ZMYND8, ZNF251, ZNF282, ZNF337, ZNF358, ZNF362, ZNF395, ZNF444, ZNF644, ZNF700, ZNF703, ZNF787, ZNF865, ZNHIT1, ZNRD2, ZRANB2, ZSWIM8, ZYX
Column: 41467_2020_20087_MOESM11_ESM.xlsx-Supplementary_Data_8B-MohammadiVg_ARTTBL
Caption: S-LDSC. We determined that the non-coding annotations retained the bulk of the overall signals (**8**)  Supplementary Dataset 8

Genes (1402): AARS1, AASS, ABCD4, ABL1, ABT1, ACACA, ACAP3, ACBD4, ACD, ACIN1, ACKR1, ACO1, ACP1, ACSBG1, ACTB, ACTG1, ACTN1, ACTN4, ACTR1A, ACTR2, ACTR3, ACVR1, ACVR1B, ADAR, ADCY6, ADD1, ADD3, ADGRA2, ADRM1, AFF3, AGFG1, AHDC1, AHNAK, AKIRIN2, AKT1, AKT2, ALG1, ALG3, ALG9, ALKBH7, ALPK3, ALS2, AMOTL1, ANAPC16, ANG, ANGPTL2, ANGPTL4, ANGPTL6, ANKRD13D, ANKRD40, ANKRD6, ANKS1A, ANKZF1, ANO10, ANO9, ANXA11, ANXA6, ANXA7, AOC3, AP1M1, AP2A2, AP2B1, AP2M1, AP3D1, AP3M1, AP5Z1, APEH, APEX1, APH1A, APLP2, APMAP, ARCN1, ARF3, ARFGAP2, ARGLU1, ARHGAP1, ARHGAP10, ARHGAP17, ARHGAP23, ARHGAP33, ARHGDIB, ARHGEF10L, ARHGEF3, ARID1A, ARID4A, ARID5A, ARIH1, ARL1, ARL2, ARNT, ARPC1B, ARRDC3, ASCC1, ASCC2, ATF7, ATG101, ATG13, ATN1, ATP2C1, ATP5F1B, ATP5MC1, ATP5MC3, ATP5PO, ATP6V0A1, ATP6V0B, ATP6V1E1, ATXN2L, ATXN7L3, AUP1, AVPI1, B2M, BABAM1, BAD, BAG3, BAG5, BAIAP2, BAP1, BAZ2A, BCAM, BCAR1, BCAR3, BCKDK, BCL2L11, BCL2L12, BCL2L2, BICD2, BICRA, BID, BLMH, BLOC1S6, BLTP1, BLTP2, BLVRA, BLVRB, BMP2K, BMP6, BMPR2, BRD9, BROX, BSDC1, BSG, BTF3, BUD31, BYSL, C11orf58, C14orf119, C19orf53, C1R, C1S, C1orf210, CALCOCO1, CALM1, CALM3, CAMK1, CANT1, CANX, CAP1, CAPN2, CAPN7, CAPNS1, CAPZB, CASZ1, CAV1, CAVIN1, CAVIN2, CC2D1A, CCAR2, CCDC107, CCDC159, CCDC61, CCL28, CCM2L, CCND3, CCNH, CCNI, CCS, CCT2, CCT3, CCT6A, CCT7, CD164, CD2AP, CD34, CD47, CD53, CD68, CD74, CD81, CD93, CDC42EP1, CDC42EP2, CDC42EP4, CDC42SE1, CDC5L, CDCP1, CDH1, CDH3, CDH5, CDK5RAP1, CDKN1B, CDKN2AIP, CDV3, CEP164, CERS2, CERS5, CERT1, CES2, CFAP36, CFDP1, CHD2, CHD3, CHERP, CHKA, CIC, CIDEC, CIRBP, CIZ1, CKAP5, CLASRP, CLCN6, CLDN5, CLEC11A, CLIC4, CLIC5, CLIP1, CLK1, CLMP, CLPP, CLSTN1, CLTA, CLTB, CMC2, CMTM7, CNBP, CNN1, CNOT12, CNOT3, CNOT8, CNP, CNPPD1, CNTFR, CNTROB, COASY, COBL, COL1A2, COL3A1, COL5A2, COL6A3, COPE, COPG1, COPS2, COPS7A, COPS8, COPZ1, COQ9, COX4I1, COX6B1, COX6C, COX7A2L, CPT1A, CRAT, CREBBP, CREBZF, CRIP1, CRKL, CRTAP, CRTC3, CRY2, CS, CSAD, CSDE1, CSK, CSNK1E, CSNK1G2, CSPG4, CSRNP1, CTDP1, CTDSP1, CTNNA1, CTNND1, CTSD, CTSZ, CTTN, CTTNBP2NL, CUL2, CUL3, CUL4A, CXCR5, CXXC1, CXXC5, CYB561, CYB5R3, CYBC1, CYC1, CYYR1, DAB2IP, DAD1, DAG1, DAZAP1, DAZAP2, DBNDD2, DCAF15, DCAF5, DCAF8, DCN, DCTN4, DCUN1D2, DDIT4, DDOST, DDR2, DDX17, DDX19A, DDX24, DDX42, DDX47, DDX5, DDX56, DEDD, DEDD2, DEGS1, DEK, DENND2B, DENR, DGAT2, DHDDS, DHRS3, DHX29, DHX35, DIABLO, DIAPH1, DICER1, DIS3, DLGAP4, DMXL1, DNAJA1, DNAJA3, DNAJC17, DNAJC5, DNM2, DOT1L, DPM2, DPP9, DPYSL2, DSTN, DTX2, DUSP1, DUSP23, DUSP6, DVL1, DYNC1H1, E4F1, EAPP, EBF3, ECE1, ECH1, ECHS1, EEF1D, EEF2, EFEMP2, EFNA1, EGFL7, EGR1, EHD2, EIF2AK1, EIF2B4, EIF2B5, EIF2S1, EIF3D, EIF3G, EIF4A1, EIF4E2, EIF4ENIF1, EIF4G1, EIF5A, EIF5B, ELF3, ELK3, ELMO1, ELMO3, ELN, ELOF1, EMILIN3, EML2, EMP1, ENG, ENSA, EPAS1, EPB41L2, EPHB4, EPHX1, EPS8, EPS8L2, ERF, ERGIC1, ERGIC3, ERLEC1, ERP29, ESAM, ESD, ESYT1, ETF1, ETFB, ETNK1, EVA1B, EVA1C, EVI5L, EXOSC10, EZH1, FAF1, FAM120A, FAM120AOS, FAM149B1, FAM168B, FAM193A, FAM8A1, FANCA, FARSB, FBLN1, FBXL7, FBXO44, FBXO46, FBXW2, FCSK, FERMT2, FHL3, FKBP10, FKBP2, FKBP5, FKBP8, FKBP9, FLII, FLOT2, FLT3LG, FNDC3A, FOS, FOSB, FOSL2, FOXA1, FOXP4, FRMD6, FSTL1, FUBP3, FUS, FUZ, FYTTD1, FZD4, G3BP2, GABARAPL1, GAK, GANAB, GAPDH, GARS1, GAS2L1, GATA2, GATA6, GATAD1, GATD1, GBA2, GBF1, GCSH, GDI2, GFOD2, GGA1, GGA3, GHITM, GIT1, GJA1, GLB1, GLT8D1, GMPPA, GMPPB, GNA11, GNAQ, GNB1, GNB2, GNG11, GNG12, GNG5, GNL3, GNPNAT1, GOLGA5, GOLGB1, GOLIM4, GORASP1, GORASP2, GPAT4, GPATCH8, GPBP1L1, GPC6, GPD1, GPI, GPS1, GPS2, GPX4, GRHPR, GRK5, GRN, GRPEL1, GSTO1, GTF3C1, GTF3C2, GTF3C5, GTPBP1, GTPBP2, GYS1, H2AJ, HACD2, HACD3, HADHA, HARS1, HAS3, HAUS5, HCFC1R1, HDAC10, HDAC2, HDAC7, HDLBP, HEBP1, HECTD3, HEXB, HGS, HIKESHI, HINT1, HIPK2, HMG20B, HNRNPA2B1, HNRNPA3, HNRNPAB, HNRNPC, HNRNPDL, HNRNPF, HNRNPH1, HNRNPH3, HNRNPK, HNRNPL, HNRNPM, HNRNPUL1, HOOK2, HOOK3, HOXB7, HP1BP3, HSBP1, HSD17B4, HSP90AA1, HSP90AB1, HSP90B1, HSPA5, HSPA8, HSPA9, HSPD1, HTATIP2, HYAL2, HYOU1, HYPK, IARS2, ICAM1, ID1, ID3, IER2, IFI35, IFNGR1, IFNGR2, IFRD2, IFT22, IGFBP4, IGFBP7, IGSF8, IK, IKBKB, IL6ST, ILF3, ILRUN, IMMT, IMP3, IMP4, INF2, INPPL1, INTS14, IPO4, IPO7, IQSEC1, IRF2BP1, IRF2BP2, IRF6, ISG20L2, ISOC2, IST1, ISYNA1, ITGAX, ITGB1, ITGB6, ITPK1, ITSN1, ITSN2, JADE2, JAK1, JARID2, JMJD4, JPT2, JUN, JUNB, KANSL3, KARS1, KAT2A, KATNIP, KBTBD2, KCTD11, KCTD15, KCTD2, KDELR1, KDM2A, KIAA0232, KIAA0930, KIAA1191, KIF1C, KIFC3, KLC4, KLF4, KLF6, KMT2A, KMT5A, KTN1, KXD1, LAD1, LAMB2, LAMP1, LAMTOR2, LAMTOR4, LAMTOR5, LAPTM4A, LENG8, LEP, LEPROT, LGALS3BP, LMAN1, LMAN2, LMBRD1, LMF2, LMNA, LPP, LRP1, LRRC41, LRRC8A, LSM10, LTAP1, LUC7L, LZTS2, MACROH2A1, MAD2L1BP, MAF1, MAML1, MAN2A2, MAP1LC3B, MAP2K2, MAP4, MAP4K5, MAP7D1, MAPK14, MAPKAPK2, MAPRE2, MARCHF6, MARF1, MARK2, MAX, MBD1, MBD2, MBD3, MBD6, MCAM, MCL1, MCMBP, MCRS1, MCUB, MDH2, MDK, MDM2, ME1, MEA1, MECR, MED13L, MED22, MED25, MEGF8, MEN1, METAP1, METAP2, METTL3, MFAP4, MGAT1, MGAT4B, MGLL, MIB1, MICU2, MIDN, MIER3, MINDY1, MKNK2, MKS1, MLLT1, MLLT6, MMP14, MMP19, MMP2, MMRN2, MNT, MOB1A, MOB3A, MOCS1, MOV10, MPZ, MPZL1, MRPL28, MRPL4, MRPL40, MRPL52, MRPL58, MRPS15, MRPS16, MRPS24, MRPS5, MTA1, MTCH1, MTDH, MTIF2, MTMR6, MTOR, MTPN, MYBBP1A, MYC, MYH11, MYH9, MYL12A, MYL12B, MYO1C, NAA20, NAA38, NAA50, NAB2, NACA, NASP, NCAPH2, NCK2, NCKAP1, NDRG2, NDUFAB1, NDUFB10, NDUFB7, NDUFB9, NDUFC2, NDUFS7, NDUFV2, NECTIN4, NEK7, NELFA, NELFB, NENF, NES, NFAT5, NFE2L1, NFIL3, NFIX, NFKBIA, NFX1, NGRN, NHLRC2, NHSL3, NIBAN2, NISCH, NIT1, NME3, NMI, NOP14, NOSIP, NOTCH2, NOTCH3, NR1D1, NR2F6, NR4A1, NSMCE1, NTN1, NUBP2, NUCB1, NUCLEOLIN, NUDC, NUDT21, NUDT8, NUMA1, NUP188, NUP98, OARD1, OAT, ODC1, OGDH, OLFML3, OSGIN1, OVOL2, OXLD1, OXSR1, P3H1, P4HB, PABPN1, PACS1, PACS2, PAM, PAM16, PAN2, PAQR7, PARD3B, PARVA, PATZ1, PAXIP1, PBRM1, PBXIP1, PCBP2, PCED1A, PCNA, PCNP, PDCD4, PDCD6, PDCD6IP, PDE2A, PDGFB, PDIA3, PDIA4, PDLIM1, PDLIM7, PEAR1, PEBP1, PER1, PES1, PEX16, PFN1, PGD, PGLS, PHC2, PHF5A, PHGDH, PHLDA3, PIGT, PIK3CB, PIK3R1, PIK3R2, PIP4K2C, PIP4P1, PIP5K1C, PKD1, PKM, PKN1, PLD3, PLEKHM2, PLIN1, PLPP1, PLPPR2, PLRG1, PML, PMP22, PMPCB, PMVK, PNN, PNPLA2, PNRC1, PODXL2, POGZ, POLD1, POLDIP2, POLR2B, POLR2C, POLR2L, POLR3H, POP4, PPIA, PPM1F, PPM1G, PPOX, PPP1CC, PPP1R12A, PPP1R37, PPP2R1A, PPP3CB, PPP3R1, PPP4R1, PPP5C, PPP6R3, PRCP, PRDX3, PRDX5, PREB, PRICKLE1, PRKAR1A, PRKAR2B, PROM2, PRPF19, PRPF31, PRPF40B, PRPF6, PRPF8, PRR36, PSIP1, PSMA4, PSMA6, PSMA7, PSMB1, PSMB3, PSMB4, PSMB5, PSMB6, PSMC5, PSMD3, PSMD4, PSMD8, PSMD9, PSMF1, PSMG3, PTBP1, PTGES3, PTK2, PTK2B, PTMA, PTOV1, PTP4A2, PTPN23, PTPRA, PTTG1IP, PUM2, PWP1, PXN, PYGO2, QARS1, QPCTL, RAB11B, RAB1B, RAB34, RAB35, RAB3GAP2, RAB3IL1, RAB4B, RAB5B, RAB5C, RAB7A, RAB8A, RABAC1, RABL6, RAC2, RACK1, RAD23A, RAD23B, RAF1, RALGAPB, RAMP2, RAN, RANBP2, RAP1GDS1, RARG, RASAL2, RASSF7, RAVER1, RBM5, RC3H1, RC3H2, RCN2, RCOR1, REEP6, RELA, REST, RETREG2, RFX1, RGS10, RHBDD2, RHOA, RHOB, RHOQ, RHOT2, RILP, RNASE4, RNF121, RNF181, RNF19B, RNF216, RNF220, RNF25, RNF7, RNH1, RNPEPL1, RPL13A, RPL15, RPL27A, RPL30, RPL32, RPL37A, RPL7A, RPLP0, RPN1, RPN2, RPS12, RPS16, RPS17, RPS20, RPS21, RPS24, RPS5, RPS6KA1, RPS6KB2, RRAGC, RRAS, RRP8, RRS1, RSRP1, RTF2, RTN3, RUVBL2, RXRA, S1PR1, SACK1H, SAFB, SAFB2, SARAF, SARNP, SARS1, SAV1, SBNO2, SCAF1, SCAMP2, SCAMP4, SCMH1, SCNN1B, SCP2, SCYL1, SDCBP, SDF4, SDHAF1, SEC13, SEC61A1, SEC63, SELENOF, SELENOP, SEMA6A, SENP1, SEPHS2, SEPTIN11, SEPTIN4, SEPTIN9, SERINC1, SERINC3, SERP1, SERPING1, SERPINH1, SETBP1, SETD4, SETD5, SETD7, SF1, SF3B1, SF3B2, SF3B6, SFPQ, SFSWAP, SFT2D1, SGPL1, SGTA, SH2D3C, SH3BGRL3, SH3D19, SH3GL1, SHARPIN, SHC1, SHISA5, SHMT2, SIK2, SIX5, SKI, SKIC8, SKP1, SLC12A4, SLC25A11, SLC25A36, SLC25A42, SLC30A7, SLC35A4, SLC35B1, SLC35H1, SLC39A1, SLC39A13, SLC39A14, SLC3A2, SLC43A3, SLC44A2, SLC49A3, SLC4A2, SLC66A1, SLC75A1, SLC7A1, SLTM, SMAD7, SMARCA4, SMARCD3, SMIM12, SMIM14, SMPD1, SMTN, SMURF1, SNAPIN, SND1, SNF8, SNRK, SNRNP200, SNRNP70, SNW1, SNX1, SNX33, SNX9, SOCS2, SOCS3, SOCS6, SON, SORBS3, SORL1, SORT1, SOX10, SOX13, SOX7, SPACA6, SPCS1, SPCS3, SPDEF, SPEG, SPEN, SPIN1, SPINT1, SPNS1, SPPL2B, SPRED2, SPRY1, SPRYD3, SPSB3, SPTAN1, SQOR, SQSTM1, SRA1, SRC, SREBF1, SREBF2, SRF, SRGN, SRP14, SRPK1, SRPK2, SRPRA, SRRM2, SRSF2, SRSF3, SRSF4, SRSF5, SRSF6, SS18, SSB, SSH1, SSH3, SSNA1, SSRP1, SSU72, ST13, ST6GALNAC6, STAC2, STARD7, STAT1, STAT2, STAT3, STAT5A, STAU1, STBD1, STIM1, STING1, STK11IP, STK16, STK25, STK40, STRADA, STT3B, STX16, STX18, STX3, SUCLA2, SUCLG1, SUMO3, SUN1, SUN2, SUPT16H, SUPT7L, SURF4, SYBU, SYDE1, SYNGR2, SYNPO, SZRD1, TAB1, TAF7, TAX1BP3, TBC1D10A, TBC1D10B, TBC1D17, TBC1D9, TBCEL, TBL3, TCF25, TCF3, TCF7L2, TCIRG1, TCOF1, TENT5B, TEX2, TFAP2C, TFAP4, TFDP2, TFEB, TFG, TFIP11, TGFB1I1, TGFBR2, TGIF2, TGOLN2, TICAM1, TIMM17A, TIMP2, TKFC, TLE2, TLE5, TLN1, TM7SF2, TM9SF1, TM9SF3, TMBIM6, TMED2, TMED9, TMEM109, TMEM120A, TMEM127, TMEM147, TMEM14A, TMEM150A, TMEM161A, TMEM167B, TMEM184B, TMEM186, TMEM214, TMEM259, TMEM33, TMEM63A, TMOD1, TMSB10, TMT1A, TMUB2, TNFAIP3, TNFRSF14, TNFRSF1A, TNFRSF1B, TNFSF12, TNFSF13, TNIP1, TNIP2, TNRC18, TNS1, TNS2, TOB2, TOM1, TOMM20, TOMM22, TOMM5, TOP2B, TOR1AIP2, TPCN1, TPD52L2, TPGS1, TPM3, TPR, TPRG1L, TRAF5, TRAFD1, TRAPPC14, TREH, TRIM11, TRIM21, TRIM24, TRIM28, TRIO, TRMU, TSPYL4, TSSC4, TST, TTC19, TUBA1B, TUBGCP5, TUBGCP6, TUT1, TWF1, TXN2, TXNDC11, TXNIP, TXNRD1, TYROBP, U2AF2, UBA2, UBAC2, UBALD2, UBE2E1, UBE2G1, UBE2H, UBE2K, UBE2O, UBE2Q2, UBE2R2, UBE4A, UBE4B, UBXN11, UBXN2A, UBXN4, UHMK1, ULK1, UNK, UPF1, UQCC3, UQCR10, UQCR11, UQCRC2, URM1, USF1, USP19, USP21, USP25, USP39, USP4, USP5, UTP18, UTRN, UVRAG, VAMP3, VAMP5, VAPA, VAT1, VCF1, VCP, VEZF1, VGLL4, VIM, VKORC1, VMP1, VPS11, VPS13D, VPS16, VPS26B, VPS54, VPS9D1, VWA1, WASL, WBP2, WDFY1, WDR1, WDR5, WDR82, WDR83OS, WIZ, WNK1, WNK2, WWP1, XPO5, XRCC6, YIF1A, YIPF2, YIPF3, YWHAB, YWHAE, YWHAG, YWHAZ, YY1AP1, ZACN, ZBED6, ZBTB16, ZBTB4, ZBTB48, ZC3H4, ZCCHC14, ZDHHC18, ZDHHC5, ZDHHC8, ZEB1, ZFAND3, ZFP36L2, ZFYVE21, ZMIZ1, ZNF106, ZNF217, ZNF219, ZNF248, ZNF282, ZNF335, ZNF358, ZNF395, ZNF512, ZNF672, ZNF703, ZNF740, ZSCAN2, ZYX
Column: 41467_2020_20087_MOESM11_ESM.xlsx-Supplementary_Data_8B-MohammadiVg_BREAST
Caption: S-LDSC. We determined that the non-coding annotations retained the bulk of the overall signals (**8**)  Supplementary Dataset 8

Paper: PMC7721881 (part 60 of 81)
